Gene lists read by software from the paper's tables and supplementary files (Rummagene). Names were converted to human gene symbols, whatever the organism studied; row order is not kept.

Genes (6): BAG6 C6orf47 CLIC1 GPANK1 MSH5 PRB3
Column: fgene-12-642504.nxml--Group_for_Fst-based_analyses
Caption: species, based on 46 individuals of Abrothrix hirta from 14 localities (Figure 1A and **Table 1**)  Specimens of Abrothrix hirta included in this studyNot includedG1G2G3G4G5G6G7

Paper: PMC8024643
